Paper: PMC4484484
Gene lists read by software from the paper's tables and supplementary files (Rummagene). Names were converted to human gene symbols, whatever the organism studied; row order is not kept.

Column: oncotarget-06-11664.nxml--Markers
Caption: RNA expression (Figure **2**)  Significance of changes in RNA and protein expression between initial diagnosis and recurrenceVEGFR2HIF1αCXCL12CXCR4VEGFAVEGFR1AMuPA
Genes (5): CXCL12 CXCR4 FLT1 KDR VEGFA
